Paper: PMC10743817
Source: Rummagene, which extracts columns of genes from supplementary tables. Genes are given as human symbols even where the study used another organism, and not in the table's order.

Column: ijms-24-17572.nxml--Gene
Genes (18): NEB, PIEZO1, GBE1, PIK3R2, RYR1, FOXP3, STIL, DYNC2H1, FRAS1, PADI6, SCN5A, LZTR1, COL2A1, GREB1L, FGFR2, PTPN11, RYR2, FGFR3
